Paper: PMC7916108
Gene lists read by software from the paper's tables and supplementary files (Rummagene). Names were converted to human gene symbols, whatever the organism studied; row order is not kept.

Column: cancers-13-00706.nxml--Gene_Name
Genes (19): ACOT7 ACSS3 ANO4 GLT8D2 ISLR2 KIAA0040 LIME1 LYPD1 OXGR1 PCDHGA4 RFX4 RIIAD1 SLC17A8 SSH2 TMEM176B TRPC7 TUBA1C VRK2 ZNF154
